Paper: PMC9066929
Gene lists read by software from the paper's tables and supplementary files (Rummagene). Names were converted to human gene symbols, whatever the organism studied; row order is not kept.

Column: 11658_2022_Article_336.nxml--Target_gene
Caption: we focus on the therapeutic potential of the CRISPR/cas9 system in cancer treatment (Table **3**)  CRISPR/Cas9 applications in cancer treatmentNSD1PHGDHLIN28B-AS1G9aHBsAgANGPT2CCAT1MUC5ACDACH1Par3LLSD1PP2AFASNmiR-23b and miR-27bGPVIOsteopontinFUT8RLIPDCLK1PTPN23CDK8AKR1B1CD109IER5MyostatinMYCNYES1PRMT5FRKPDEFMETTL3BCAMHIF-1αATG12EI24MUC16FOsETV4PTENSRPK1 and SRPK2CDK2BMI1UCA1EGFRGPRC6ABRCA2Akt1/2
Genes (33): AKR1B1, ANGPT2, ATG12, BCAM, BMI1, BRCA2, CD109, CDK2, CDK8, DACH1, DCLK1, EGFR, EI24, ETV4, FASN, FRK, FUT8, GP6, GPRC6A, IER5, KDM1A, METTL3, MUC16, MUC5AC, MYCN, NSD1, PHGDH, PRMT5, PTEN, PTPA, PTPN23, SPDEF, YES1
